Gene lists read by software from the paper's tables and supplementary files (Rummagene). Names were converted to human gene symbols, whatever the organism studied; row order is not kept.

Genes (5): IFITM5 SERPINF1 TMEM38B SP7 CRTAP
Column: EOR-2025-0147.nxml-Table_1-Defective_gene

Paper: PMC12881898
